Source: Rummagene, which extracts columns of genes from supplementary tables. Genes are given as human symbols even where the study used another organism, and not in the table's order.

Genes (18): HBQ1 H2AC19 SERINC2 SIGLEC8 ALOX15 TXNDC5 RNF187 GAS2L1 PNPLA2 ATP6V0C SLC7A5 HBM RAD23A TMEM86B ST6GALNAC4 IL5RA SLC6A8 UBALD1
Column: nihpp-2022.06.30.498338v3.nxml--Gene_name
Caption: candidate genes to predicted for biomarkers from febrile patients either with malaria or COVID-19 (**Table 5**)  List of common genes differentially expressed in malaria and COVID-19Upregulated (n = 3)ENSG00000234998H2AC19TXNDC5Downregulated (n = 3)SIGLEC8IL5RAALOX15Down and upregulated (n = 13)HBQ1HBMSLC7A5SERINC2ATP6V0CST6GALNAC4RAD23APNPLA2GAS2L1TMEM86BSLC6A8UBALD1RNF187

Paper: PMC9258287
